Paper: PMC7425726
Gene lists read by software from the paper's tables and supplementary files (Rummagene). Names were converted to human gene symbols, whatever the organism studied; row order is not kept.

Column: iovs-61-8-41.nxml--Gene
Caption: by using the specific primer pairs. The specific primers used are shown in the **Table**  DNA Sequence of the Forward and Reverse Primers, Annealing Temperature, and Number of Cycles Performed for the RT-PCR-Mediated Confirmation of the Different Expression of the Target Genesβ-actinCOL8A2COL1A1COL1A2SP1SP3ZEB1FibronectinVimentin
Genes (6): COL1A2, COL8A2, COL1A1, ZEB1, SP3, SP1
